Paper: PMC11410551
Gene lists read by software from the paper's tables and supplementary files (Rummagene). Names were converted to human gene symbols, whatever the organism studied; row order is not kept.

Column: v1.xml-Table_1-AC_isoforms
Genes (10): ADCY1, ADCY10, ADCY2, ADCY3, ADCY4, ADCY5, ADCY6, ADCY7, ADCY8, ADCY9

Column: v1.xml-Table_2-Type_of_AC
Genes (9): ADCY1, ADCY2, ADCY3, ADCY4, ADCY5, ADCY6, ADCY7, ADCY8, ADCY9
